Gene lists read by software from the paper's tables and supplementary files (Rummagene). Names were converted to human gene symbols, whatever the organism studied; row order is not kept.

Genes (19): FAU HTR1E PSMD1 RPS13 RPS15 RPS16 RPS17 RPS18 RPS19 RPS20 RPS21 RPS23 RPS24 RPS25 RPS26 RPS27 RPS28 RPS29 RPS5
Column: 12874_2019_Article_714.nxml--Scenario
Caption: reflecting different degrees of commensurability between the historical information and new trial data (Table **1**)  Summary of the 32 scenarios considered for the simulation of the historical controls and new trial dataSurvival distributionbControl armS1S2S3S4S5S6S7S8S9S10S11S12S13S14S15S16S17S18S19S20S21S22S23S24S25S26S27S28S29S30S31S32

Paper: PMC6480797
